Gene lists read by software from the paper's tables and supplementary files (Rummagene). Names were converted to human gene symbols, whatever the organism studied; row order is not kept.

Genes (5): ACAN COL2A1 GAPDH NANOG POU5F1
Column: 10020_2024_Article_777.nxml--Gene
Caption: and the CT values obtained were averaged. The primer sequences are shown in Table **1**  Primers and sequences used in this studySOX-2OCT4NANOGACANCOL2A1GAPDH

Paper: PMC10782726
